Gene lists read by software from the paper's tables and supplementary files (Rummagene). Names were converted to human gene symbols, whatever the organism studied; row order is not kept.

Genes (7): CD44, GAPDH, MSH2, MSH6, PROM1, RPS13, SOX2
Column: cancers-14-02211.nxml--Primer
Caption: s. Primers and corresponding annealing temperatures used in the present study are listed in **Table 1**  Primer sequences and annealing temperatures for real-time reverse-transcription PCR (RT2-PCR)MSH2for.rev.MSH6CD133CD44SOX2GAPDHRPS13

Paper: PMC9101568
